Paper: PMC8445433
Gene lists read by software from the paper's tables and supplementary files (Rummagene). Names were converted to human gene symbols, whatever the organism studied; row order is not kept.

Column: ppat.1009842.s009.xlsx-Sheet1-Unnamed_2
Caption: **S9 Table**  Flow cytometry panels used for ex vivo ICS (A) and tetramer analysis (B).(XLSX)  Click here for additional data file
Genes (13): CCR7, CD226, CD27, CD38, CD4, CD8A, ENTPD1, IL10, IL17A, IL2, IL6, IL7R, TNF
